Paper: PMC7445290
Source: Rummagene, which extracts columns of genes from supplementary tables. Genes are given as human symbols even where the study used another organism, and not in the table's order.

Column: 41598_2020_71116_MOESM1_ESM.docx-2-Genes
Caption: PDX mice with high-dosage of Shikonin and the model group was shown in Fig. **S1**  Supplementary file1
Genes (6): ATIC OTC GAPDH PAICS CPS1 GART

Column: 41598_2020_Article_71116.nxml--Gene_name
Caption: further set as > 2 and < 0.5 to select the proteins. In total, **1**  The proteins identified as differentially expressed with TMT-labeling proteomicsARG1COL1A1COL1A2COL3A1COL5A1COL5A2CPA3CPS1F13A1H1-1HLA-DRAIGLV4-60MPZ
Genes (12): HLA-DRA MPZ H1-1 COL5A2 COL3A1 COL5A1 COL1A1 COL1A2 F13A1 CPA3 ARG1 CPS1
